Gene lists read by software from the paper's tables and supplementary files (Rummagene). Names were converted to human gene symbols, whatever the organism studied; row order is not kept.

Genes (7): C2, C3, C4A, C5, C6, C7, C9
Column: toxics-13-00631.nxml-Table_1-Cluster

Paper: PMC12390066
